Paper: PMC11489178
Gene lists read by software from the paper's tables and supplementary files (Rummagene). Names were converted to human gene symbols, whatever the organism studied; row order is not kept.

Column: ijbsv20p5162s1.pdf-0-HSPB6
Genes (31): BBS10, BBS12, CCT2, CCT3, CCT4, CCT5, CCT6A, CCT6B, CCT7, CCT8, DNAJA1, DNAJA2, DNAJA3, DNAJA4, DNAJB1, DNAJB2, DNAJB4, DNAJB5, DNAJB6, DNAJB7, DNAJB8, HSP90AA1, HSP90AB1, HSP90B1, HSPB7, HSPB8, HSPB9, HSPD1, HSPE1, IFT25, MKKS

Column: ijbsv20p5162s1.pdf-1-DNAJB11
Genes (30): DNAJB12, DNAJB13, DNAJB14, DNAJC1, DNAJC10, DNAJC11, DNAJC12, DNAJC13, DNAJC14, DNAJC15, DNAJC16, DNAJC17, DNAJC18, DNAJC19, DNAJC2, DNAJC21, DNAJC22, DNAJC24, DNAJC25, DNAJC27, DNAJC28, DNAJC3, DNAJC4, DNAJC5, DNAJC5B, DNAJC5G, DNAJC6, DNAJC7, DNAJC8, DNAJC9
